Gene lists read by software from the paper's tables and supplementary files (Rummagene). Names were converted to human gene symbols, whatever the organism studied; row order is not kept.

Genes (1490): STIP1, CARD10, SEL1L3, NEK7, STK25, PGRMC2, RILP, TRAPPC2L, CSDE1, CASD1, RTEL1, RBMS3, ANKRD42, NME9, ZNF467, CCDC9, LRRC49, STMN1, BMPR1B, COMMD7, IFT140, PRC1, AGAP1, MRPL36, PRPSAP1, MAPKAPK3, CREBRF, USP13, H2AC19, PRKAA2, PLOD3, PCNX1, ATP6V0E2, PRMT1, DCAF5, CNRIP1, PDE7A, ARL6IP5, ZNF200, KCNE4, TRIM2, JPH1, MRFAP1, LDAF1, DENND4B, HIF1AN, UHMK1, GLRX2, TENM4, CAMKK1, ETS2, SLC50A1, SHLD2, PLCG1, DENND11, PREX1, THAP6, AKT1S1, BTBD3, KIAA0753, TDRP, ANKRD13B, IL7, PRKAG2, PSME2, RFX8, MAB21L2, ELP5, H3C13, APP, GABPB1, ZBED5, KTI12, MORF4L1, METTL8, RSPO3, CD200, FABP5, RLN1, SLC8A3, NRG2, ZNF263, BCORL1, PHF14, TCIRG1, APOC1, DIP2C, CTNNAL1, SLC5A6, DDHD1, RCOR3, SGTB, RAB3C, HK2, CFAP90, MX1, KDELR3, ARPC1B, GFOD1, GRK6, CD9, DYRK1A, RNF152, LURAP1L, RABAC1, CDH13, CHST1, TOPORS, CDK19, NR2F2, TEAD4, ULK2, TRNP1, KHNYN, UBE2Q2, PWWP2B, HADHB, STX4, CALM1, GUCY1A1, GPX7, TRIM47, AGPAT3, RASGRF2, STT3A, PRICKLE1, PER2, TRIB2, ATXN2L, DPP4, IGDCC3, RIN3, PACS2, MRPL28, FAT3, NUDT21, REST, UBE2L3, ATP11A, FIGNL2, FBXO27, SERPINB8, CHEK1, PIPOX, ACVR2B, LCN12, SMPD4, SNAP91, REPS1, CAPN1, TOB1, SOX13, YAP1, ACTA2, SMYD2, NTF3, CAV1, TMEM170A, BTBD9, FOXO1, TPK1, RASGRP1, HAS3, EFCAB5, CYP27C1, UTP4, PDGFA, AKAP1, SUV39H1, ATP6V0B, COBLL1, ACSF2, H1-3, IGFBP3, PDLIM4, SLITRK3, SHISA5, MTFR1L, ZNF827, KHDRBS3, UROD, GALC, EIF3L, H1-2, TGIF2, POLR2H, ST6GALNAC5, TRIM13, NR3C2, KBTBD2, SPRY4, AHDC1, AKAP7, ELOVL6, PTGR3, GPR150, SLC6A9, COLGALT2, ASAH2B, COL13A1, TAX1BP1, DOK6, JADE1, IMP3, KLHL13, CASP7, SIRPA, SLC2A11, DENND5A, CHST11, ASPSCR1, GAB2, S100A2, IFT46, RALGPS2, PGAP1, FBXL15, TRIM72, CDK6, SPCS1, MYO1B, COL6A3, COL6A1, ZNF251, ABHD2, MIMS2, ZNF668, FER, PAPOLA, PPP1R9A, KIAA1671, WBP2, SFN, ACSS1, C3orf18, B3GNT2, ZNF608, RRAGD, RBL2, NSD1, RFTN1, TNS2, TRIM36, HFE, NEO1, BCAR3, SMYD4, DKKL1, GALNT6, NIN, BCOR, ITM2B, ADCY6, UNC5B, VCAN, GSX2, PLD1, AUTS2, DOCK1, EFHC1, FNDC1, CCDC85A, SLC1A4, TUBB3, MIA3, PKNOX2, WDR6, IL17D, ZBTB2, RUFY3, ZNF593OS, CPVL, SLC35A3, ENO3, AADAT, NME2, HIPK3, SLC25A46, B3GALT1, KDM3A, CIMIP6, PITPNM3, SLC41A1, POLR2F, AHI1, CIBAR1, ANAPC13, ZNF641, MAP3K20, TP53I3, RIMBP3, OSBPL3, ADCK2, SLC39A1, CXCL12, NR4A1, DPF1, SEMA5B, TMEM39B, KCNJ8, AP2B1, CLN5, ATG101, NOL4L, LRP4, FBXL7, HNRNPLL, PDHX, CSK, TEX9, CAMK2N1, EDIL3, CEP41, KLHL3, DNMT3B, COPS4, CLK2, VLDLR, RBCK1, HMGN3, HNRNPUL1, TOP6BL, NCAPD3, SCO2, ADGRF3, CMTM3, SHBG, RNPEPL1, SLC16A7, SPRED2, ATP11B, GGPS1, SLC35B1, NEDD4L, CENPX, TEX54, POU2AF3, NIBAN1, USP20, CCNG2, ORAI2, ZBTB35, ALOXE3, ARL6IP4, GLTPD2, TLE3, SEMA4C, S100PBP, B3GNT5, SDK1, ZNF219, MPDZ, ESYT2, ATF5, FHL3, RACK1, CAMKK2, PPARG, BABAM2, FGFR1, RPL30, KREMEN1, TMCC2, PFKP, UST, PCDH1, MBP, EFNB2, STIL, MAPK3, SWI5, MARVELD1, KARS1, KLHL21, NFATC4, RFX7, ZNF143, UBTF, HIPK1, ADAM17, LIMK1, UFC1, RHBDF2, RNF207, DDX5, C20orf144, NCR3LG1, RHNO1, MSI2, CLEC11A, APH1A, ARVCF, ANKRD12, MRAS, LHX4, SNUPN, TMEM191C, B4GALT3, SLMAP, LGI4, NAAA, TMEFF1, ADPRH, SEL1L2, MROH8, C1QTNF1, NEU3, OTUD1, ARHGEF26, TRIP11, PIERCE1, DRC4, OPRL1, CACYBP, SERPINB6, ITPR3, PHC1, ZNF652, GALNT18, SMO, SPAG4, MAML3, UCK2, NRSN2, TIAM1, QSER1, FAM219A, TLCD3A, MORF4L2, CDC14B, TP53I13, PAK1, MYB, IHO1, ZNF688, PEX10, VAMP5, PPP1R3E, TSPAN14, PANX2, OPTN, LIN9, ARHGEF40, VPS54, MARK1, F11R, MEMO1, FMNL2, PACRG, MXD3, GYPC, SLC25A22, RNASEH2B, ACVR1B, ARMC5, C1orf198, DENND5B, SGSH, MCTP1, GPAT4, DTX4, MMP15, ADCY9, PKD2L2, GPR153, SLC25A29, NISCH, MAPRE2, GLIPR2, LONRF1, ADAMTS10, CEP170B, APLP1, SLC46A1, BRCA2, NCOR2, MEIS1, LINS1, C4orf36, TMEM237, CGN, FAM89A, PTPN12, DIS3L, PPP1R3B, COMT, FKBP5, PEX16, PNPLA6, SOCS2, PLXNA1, CD14, SLC2A4RG, DOK4, CREB3L1, MDFI, TBCB, USP36, REV3L, TOX2, MCC, LYRM1, CLDND2, COMMD5, TUBA4B, ZBTB25, ZNF664, PHLDB3, CD24, ZBTB11, NBN, P3H3, MUTYH, NRP2, PDGFRL, TECR, NPR1, DARS1, PLEKHG2, PDS5A, MSL2, DALRD3, EXOSC7, EGR2, PIGV, ARHGAP39, GADD45G, CTTNBP2, COL9A2, SPNS1, ANKRD33B, HEXIM2, JADE2, INSIG1, S100A10, P4HA2, SLC16A1, LZTS2, HSPA8, RNF130, RAD50, TRIM9, IFNGR2, ODF2, PUM2, ETV2, PIANP, TBPL1, PGGHG, ABCG4, ABHD5, EPHA4, STK3, SYS1, GLYCTK, TMTC1, TET1, STON1-GTF2A1L, PELI2, HMGCR, MAN2A2, NXPH3, PRDM16, HHIPL2, AKT3, RIMBP3C, RETREG3, HYAL2, LANCL1, SLC39A13, PICALM, ETHE1, FSTL3, SCRN1, FGFRL1, ICA1, BZW1, WNT11, NXNL2, BICC1, RUSF1, DUSP22, RLN2, LOC102724560, SIMC1, EPB41L1, DDX1, TXNL4B, E2F5, PDZD7, CLEC14A, FOXA1, THRB, H4C13, TADA2B, EXOSC8, AK4, CCNA1, LOX, ZFYVE28, FUT8, RPUSD3, SPRTN, CHST15, KCNAB2, RAB43, ACP1, H3-3A, ADCY3, LOXL3, UTRN, SERTAD4, CEP164, ACBD5, RNF38, XPO4, SOX6, EZR, CHD3, KLLN, FOXP1, E2F3, RNF220, INTS6L, KCNK6, GUCD1, LY6E, ACO2, ZDHHC2, BNC1, LPO, EPM2A, RPRD2, PNKD, AEBP1, LANCL2, RALGDS, DDX17, EME2, WLS, RNPEP, RORB, ISOC2, HEY2, PLXNB1, SLC22A3, H2AC4, TSLP, FMNL3, PALS2, NCBP2L, FAT1, CYB5R3, HNRNPL, MSX1, PRR16, GAREM1, CARS2, TYRO3, RIMBP3B, SLC61A1, MEPCE, PNKP, VIM, TRDMT1, ALG5, ARHGAP33, LIPG, GPD1L, RAVER2, CTSA, BAZ1A, BCS1L, DSP, CORO1A, ARHGAP6, ROR1, KCNS3, GORASP1, RMDN3, ZNF114, AMOTL2, NKX6-1, TBKBP1, LUC7L2, ARHGEF25, GFUS, TRIM7, AGO4, TMEM192, DLGAP1, HEXB, MRPS30, ZNF331, STON1, ANXA2R, AP5B1, GCH1, MBOAT2, IGFBP6, PCDH12, PARP8, DYM, NEK3, SET, FAM174B, KYAT1, KIF9, SIX5, MTURN, KCTD15, GLIS2, PLTP, SIRAL2, CD82, GIPR, TZMP1, MCFD2, SPDYE10, SPX, PPP4R3B, CENPT, DAPK1, MPZL1, RAPH1, WIPF1, ALDOA, NES, DACH1, CACHD1, RUNDC3B, IL36R, TRRAP, SLC26A11, SLIT3, SGIP1, UBAP2L, RNF138, GARNL3, MXI1, CDH2, MGAT5, NRCAM, KLF7, NAMPT, SIX4, PCGF2, PAPSS2, CDK4, CRTC3, CAMK1D, ORC4, ZNF521, LTBP2, XKR5, PYGO1, ANPEP, TMEM150A, UGDH, CHST14, DUSP28, ATP5MC2, UNG, FZD6, FAM177A1, PPFIBP1, GPBP1L1, ZNF3, SAMD13, TBXAS1, DNAH3, DBNDD2, GPR85, ABCA3, KCNMA1, PICK1, BRAF, BCL2L11, ERC1, STIM1, SLC35C1, VANGL1, SLC44A2, GRB7, SAP30, TRIM23, SIX1, GLI2, NIM1K, DLG1, BAZ2B, MAGED2, ABCC9, GLRX5, PAFAH1B3, MYO1C, MYCL, TMEM91, BMAL1, PIK3IP1, CENPN, CGB7, NOTCH2NLR, YBX3, TMT1A, ZNF606, TSPAN12, SMCO4, CUL1, KDM7A, MFSD12, PCNT, SENP6, CGNL1, ESRP2, NQO2, GFI1, EOMES, PEX2, ARHGAP10, ZNF575, OGFOD2, MAP6, SRPK1, ZNF24, AJUBA, ALS2, GNAQ, MICAL3, CST3, CDR2L, IL15RA, C3orf80, SPATS2, PUS10, H3-7, CMTM7, LDLRAD3, PPP1R16A, MYL5, PTPRU, FAM76B, TRIM45, MPC2, NTN4, CCDC74A, PRXL2A, MCM4, SF3B2, CKAP4, POGLUT3, ZNF436, DRC8, DIABLO, PSTPIP2, PFAS, UVSSA, CORIN, SLC35G2, TEAD3, SYNGR1, CCZ1B, GJC1, VPS37D, KIF5A, IGDCC4, SLC25A45, ST3GAL4, SLC33A2, DKK3, ROM1, COL24A1, COXFA4L2, KLC2, HDAC6, SSPN, TMEM63B, ENOX1, GPR161, TYW1, BIN1, PRKX, SEPTIN5, NUCKS1, GPM6A, MDGA1, C16orf86, GORASP2, MN1, ID4, A4GALT, AIP, FBXL2, BTG3, DNAJC14, ERN1, BMP2, FJX1, LOC128125816, ZBTB10, ANGPTL4, TSPAN5, NAGPA, GPC4, HECA, GFI1B, FES, KITLG, PGR, MAP3K6, SH3YL1, MTHFR, PRKCA, APLP2, ANKRD27, TP53INP2, PRDM5, GTF2IRD1, ADAMTSL4, SNTB1, PNP, PCGF5, RGMB, NADK2, ARHGAP20, NDUFV1, PIP4K2A, TLN2, NFKB2, PEX5, POLD2, UTS2B, SCMH1, SPRY1, ARID5A, H4C16, PRKG1, SMURF1, VTN, ETNK2, HS3ST1, RDH5, GNA13, KDM5B, SLC16A5, HPCAL1, PDXDC1, PTPN11, ADPGK, SFRP1, ARF4, AGPAT2, MAPK9, TRPM6, YWHAZ, LNPK, IFI30, SCAF11, PLEKHA5, ITPKB, ENTREP3, OTX1, JAM2, B3GAT2, TMEM191B, WNT9A, SCNN1A, SCO1, NEK8, ADAM15, PTPRK, SLC17A9, RPN2, NIPAL2, ASTE1, RGPD8, TRAF5, TP53TG5, SLC7A6, CPNE8, S1PR3, SHC3, ZNF491, EEF1AKMT3, WNK3, PLEKHB2, RAB15, SEPTIN1, CUL4A, ARSB, AQP11, KAT6B, H4C2, ZBTB14, FLNC, BOC, TCEAL1, LAYN, TAF11, KLHL12, ZNF225, NECTIN3, MTSS1, CADM1, TGFB3, HID1, GDAP1, E2F8, SPATA7, ARPP21, DIAPH2, ACVR1, CABLES1, NCOA1, TUBGCP4, REPIN1, TSKU, GASK1B, C10orf95, DBNDD1, MACROH2A1, LYPD3, TSACC, C11orf58, FAM193B, KLF4, NDNF, DISC1, GNG10, OCLN, SLC16A14, ANKRD44, TPRG1, CNEP1R1, KLHL42, ZSCAN9, PAQR8, AHNAK2, GAMT, DOCK10, GALNT16, CBR3, CHPT1, CD47, FGF20, CAVIN3, STS, IRAG1, COPZ2, CASP9, SEH1L, RBM24, CACNB4, AR, ASAH1, XYLT2, TCP11L2, UBP1, CCDC50, TBX18, NPTN, UCHL5, ACTMAP, EIF2AK2, TRAPPC9, PCYOX1, LYPD1, CNPPD1, FKBP3, LTBR, C1QTNF5, CTIF, UBN1, PAM, SESN3, TPBG, PHPT1, HPGD, ATOX1, GDF1, ECD, ADGRB3, NDUFC1, MAPK14, EPC2, SYNE1, ATF1, IGFBP5, ZNF747, ARID5B, TMEM9, LPCAT1, LRRC20, FADS1, SPESP1, ATOH7, PFKM, DCAF6, ATP1B1, IRF5, SEC61G, PIGZ, NCS1, NINJ1, SVIL, TRPC3, PFKFB4, TMEM121, CHST10, DAP3, SUMO3, ZNRF1, ITPA, IK, KLF15, C9orf72, ARHGAP5, AXIN2, RNF103-CHMP3, HSPD1, EFEMP1, PARD6G, NR2C2, LRP8, YIF1B, DNAAF2, USP11, ELOVL5, ZEB2, MDFIC, AASDHPPT, CHD7, AK3, SLC12A4, PEAR1, VKORC1, SGMS2, TFEB, ADIRF, ADGRB2, ARHGAP11B, NDUFAF3, FGFBP3, GRIA3, GGT5, BACH2, TSPO, RGS17, ZC3H4, NDRG3, LYPD6, STAMBPL1, IREB2, MLLT10, TMEM117, PANK1, HMOX1, SHF, ST6GALNAC2, NUP50, TBC1D5, MPPED2, SLC4A2, PYM1, SNX29, MAT2B, CACNB3, PPP1R26, EPS8L2, GMPR, GOLM1, REEP5, PLEKHA8, LYNX1-SLURP2, CTPS2, HSPA12A, MEN1, IRX3, FMC1, TEX15, FBXW4, RAD54L2, SLC22A23, SH3BP2, USB1, C15orf61, PDK1, PCOLCE, PBK, RHOQ, LARP6, MKX, FAXDC2, STXBP6, IFNAR2-IL10RB, RAD54L, MBNL3, RADIL, SLC45A3, B4GALT2, ZNF746, SMAD1, STRBP, SPATS2L, TEDC1, OAZ3, ADAMTS2, NETO2, STPG1, FAM171A2, ADAMTS4, PCED1B, STK39, GDF6, EIF3H, GPR107, HES7, ZNF280D, PTPRM, VASH1, COL27A1, KIT, FOXP3, HECTD2, PAIP1, MYBL1, LSM14B, INPP4B, ICE1, IDUA, SRP54, IAH1, UBXN6, RHOA, FERMT2, CCSAP, PCDH20, ATP9A, NDUFS2, DCAF12, NCAM1, PECR, FADS3, ATP1A1, PXMP2, RPS27A, MEF2A, FBXL20, SSTR1, CCDC136, NPC2, RNLS, SNCG, SLC38A1, ADGRL3, MAMLD1, XKR8, DVL3, FBLN5, HDLBP, TGFBR1, SYNGR2, MCU, ETV7, GART, CHRM2, MGST1, GABBR2, EPB41L3, ARNT2, DEK, APBA2, SMAD9, IL11RA, CMPK1, PITPNB, SESTD1, FBXL6, OXTR, ZFHX4, UBN2, INTS6, CERS2, DDX20, SYNE3, AKTIP, TWIST2, SLC26A4, FLT1, FOXN3, GPR137, SHC4, S100A4, CCR10, ASCC1, DNAI1, TET2, TMEM161B, FBLN1, NGF, NNT, CXXC5, ACSS2, HAS2, MFSD8, TRIM62, VOPP1, HRCT1, H2AC18, DPAGT1, LAPTM4B, ACTB, TSC22D3, LARGE1, TRIM41, CRCP, RNF170, ANGPTL5, AIMP1, SNCA, SRBD1, ACTR6, EPHB2, CERS6, PACSIN3, DGKH, PTPRZ1, HDGFL3, MYH10, PLAC9, TST, TOM1, ARPP19, PI4KA, BID, PEG10, SNX16, KCNC4, KCTD1, PAPLN, SFI1, ZBTB8A, ASS1, RNF217, DCK, MAP2, RSRC1, GPSM2, DPY19L1, ENO2, PDGFC, FNDC4, SATB1, B4GALT6, GSTM3, NHERF1, JMY, GABPA, NEIL1, MAP3K1, GTF2IRD2B, C9orf43, PSEN2, PHLPP2, ARSD, DAG1, MASTL, B3GALT9, FHDC1, PBLD, APBB1, PFKFB3, ZNF775, HEBP2, HLA-DMA, FAM53B, ZBTB16, CDHR2, SCN3B, SOWAHB, RTKN, KEAP1, TRIL, TRIP12, HR, UXS1, LIG3, MLST8, HOXA5, SLC29A2, SLC6A15, LBR, PDE4DIP, TYMS, ATE1, GALNTL6, CRYZL1, MMP17, LIMCH1, SNX30, KLHL29, BAHD1, USP32, GPD2, AP4S1, ST8SIA6, NFKBID, ZNF518A, ICAM5, TGFB1I1, KCNJ2, ANP32A, BRWD3, FAM171A1, COL11A1, IL6R, GRIP1, ITGA11, NFAT5, ABCB9, SIN3A, ZACN, ETV5, GPHN, GRID2, FAM120A, PPP1R14B, ANKRD37, SLC8B1, PODNL1, SUCLG1, C17orf58, NRBP1, CRYM, GABBR1, ANO10, PKN1, ARHGEF10L, IFIT3, PLEKHG1, GPR88, MEDAG, SOX2, TMEM132A, KDM2B, SINHCAF, FIG4, PLEKHA7, TMEM216, PTK7, MADD, NCALD, SBF2, CBLN3, VSNL1, CRHBP, HNRNPH3, LAMA4, ZNF395, TXNDC5, XKR6, TDRKH, TMEM8B, COX6B2, MAP1B, H3C1, PKDCC, MED12L, ROBO1, ABL2, C11orf87, DIPK1A, TJP2, ADGRE5, PLAUR, GPRC5B, PMEPA1, CALCB, WARS1, KDELR1, ARHGEF1, STAU2, RORA, SNCAIP, IKZF2, H3-3B, PLAAT4, USP46, GDF11, GNAI2
Column: 12864_2025_11679_MOESM3_ESM.xlsx-Sheet1-Genes_associated_with_CAR-downTSS_in_HASMC1

Genes (874): LPXN, TBX18, SPG7, HNRNPD, SUGT1, DCAF4, GDE1, NCDN, CYBRD1, PARP4, CIAO1, NR4A2, GLRX5, THAP5, NDUFAF3, KDM6B, SCO1, FAM177A1, HSD11B1L, LRRC41, PRKAR1A, ZNF34, PGAP2, TRIM45, PRKCG, THOC5, TOB1, FBXO5, N4BP2, GULP1, SLC16A7, SPRYD3, UVSSA, H4C14, ATF2, DMTF1, LANCL1, SFXN3, P4HA2, ZBTB25, CFAP184, NECTIN3, ARL3, USP22, RHOB, NQO2, ANGPTL5, KBTBD3, PPRC1, MTFR1L, ALDOA, STK35, GLUL, MCM4, CD82, HSPA13, TDRKH, PLTP, RFX1, POFUT4, YME1L1, RIMBP3C, NIF3L1, ZNF219, TSSC4, KIF9, GLYCTK, SEH1L, EIF4EBP2, BOLA2B, C2CD3, AZI2, MMP16, H2AC8, HEXB, ENC1, SEC61G, CNEP1R1, ARL4A, MUTYH, FKBP3, NID1, UCHL5, RNF170, DHX38, CEP95, DDX5, MOSPD3, SESN3, IFT57, UBE2L3, KDM3A, NUDT16, TRIM13, SMC5, TIPARP, GLRX2, SLC39A13, IMMT, ALS2, RNF208, INTS13, SNRPD2, AKAP8, DELE1, LUC7L2, ABCB8, DCTN4, MIER1, ASTE1, H2AC21, ARHGEF17, ULBP1, H2BC18, SETD9, LINS1, ZC3H10, PSMB10, CCN2, LMBR1L, HNRNPH3, WARS1, SCO2, ARF3, TOX4, APBB3, CRYZL1, ZBTB1, RNF13, BCL2L12, ENOPH1, FOSB, ANP32E, MCM7, CBLL1, XPO1, PCDH12, POLR2H, TMEM39B, TNXB, WBP2, ARL6IP6, RIN1, EML6, MAP3K6, VKORC1, RBMXL1, HSP90AB1, MNMIP1, MAPKAPK3, PNKD, VEZT, ADAM17, FMC1-LUC7L2, RPN2, HTRA2, UGDH, MZF1, STK11IP, C6orf120, CPNE8, TADA3, ZNF487, BCAS3, ZNF862, NR2C2, TMEM200B, SDR39U1, FBXW11, ZCWPW2, RNF31, PBLD, GPRC5A, NUP88, C11orf91, HNRNPUL1, KPNB1, CEP97, VPS35, PRPF40A, SLC5A6, DNAJC14, RSPRY1, TLCD1, ZMYM2, USP5, CALCOCO1, SPAG4, GOLGB1, MDH1, MAPK7, LOC128125816, SNX17, BCAR3, MFSD12, TBCB, PACS2, PER2, PODNL1, TRDMT1, SOCS2, DDX1, ABHD8, OSBPL3, ANKRD27, PAICS, SHLD2, MTHFR, CARD9, PROCA1, GSTZ1, ZNF688, NAMPT, STIM1, DUSP28, KCNAB2, IMPA2, SOX6, FAT4, FOXA3, TAX1BP1, TOMM40, ZNF672, CACNB3, ZNF3, ARMC5, MORF4L2, TSC22D2, ANKRD37, H3-3B, EIF1B, FGGY, STMN3, GART, TREX1, NPC2, BMAL1, NSUN4, MPC2, ZNF394, KYAT3, ZNF250, TYW1, ZBTB37, SNRPA, CERS5, FAM216A, ALDH9A1, HACL1, SLC25A38, PDZD7, ATP5PF, ALDH3A2, GTF2IRD2B, AKTIP, ZNF687, RBM6, SLC25A22, CSF1R, METTL21A, AP1AR, ANAPC15, GPBP1L1, MFN2, TOM1, RETREG3, DPP3, CCNK, IPO11, DCUN1D4, SLC27A1, MAD2L1BP, DIMT1, WASHC4, WBP4, SLC6A9, DCAF6, GORAB, AP2M1, PLD1, TAF11L7, KANSL1L, CCDC9, SEC31A, NME2, GADD45A, CBX5, NEK8, TCF25, CAP1, EDEM1, MTCL1, SACM1L, MROH8, KAT5, KAT6B, ACCS, SLC35C1, ABHD18, RGPD2, UGP2, PLAUR, H2BC4, ARF4, CENPN, ZNF564, ESYT2, ENSA, PHF23, ANKRD42, CCDC89, LCA5, MYO9A, ZNF668, PCIF1, TINF2, ZBED5, EIF5, IK, ZDHHC24, DCAF1, TBCCD1, THBS3, MYBL1, CD55, HRH1, ATXN2L, CATSPERG, ESYT1, CSDE1, LDHA, TMEM198, FAM107A, CEP350, SLC35A5, POLR1C, H1-4, PNKP, TP53I3, CNDP2, SRBD1, ISOC2, PCYOX1, MCL1, SLC39A1, KLF10, RAB5A, MFSD8, GPR176, DRC8, RDH5, HMGN3, MBLAC1, PRC1, ARL13B, PLOD3, MAP4, NUCKS1, GNG12, TMEM59, TAX1BP3, VMP1, ZNF436, BZW1, S100PBP, CCNL1, LARS1, H2AC18, TRIP12, LOC730098, RNF103-CHMP3, SIN3A, MBD3L1, TADA2B, KLF12, JAK2, DCAF11, CLEC11A, PCM1, PHLDB3, LOC114841035, FIBP, PEX2, AIDA, RUMY2, POLD2, RO60, EPHA4, NPM1, H3C1, MCM3, PGAP1, CASP7, RASL11A, PRKCSH, NPTN, HINT2, LOC128031837, DDIAS, KLF9, ASAH1, HDAC4, SHBG, PPP1R3B, TUBA1A, SLC12A9, PPFIBP1, CNKSR3, CCN1, GLCCI1, TMED5, PTPN13, GOLGA2, NQO1, VPS26C, B3GAT3, SCAF8, TNFSF4, THAP9, GPN1, TMEM191B, UNG, ATM, PKM, GGPS1, C1orf122, SS18, SPCS1, GORASP2, STEAP1B, GGN, TXNL4B, ASS1, YARS1, CHMP4A, HSPD1, PPP1R15A, HSP90B1, PPP1R13L, TSPAN4, STK25, DDX59, EIF1, ZNF143, ZBTB11, HSPB6, STIL, FHOD1, PGM3, PHPT1, CKAP4, SERPING1, H2AC19, SWI5, CLCNKA, SPAST, YY1AP1, PANK1, DENND2C, INTS9, OXSR1, CREB1, NFATC2IP, ALKBH7, LIMS3, EEF1AKMT3, SUCO, PANK2, AP4S1, ACTR1A, TFAP2C, ENY2, AKAP8L, BCS1L, CNOT6L, COL1A1, AMPD3, GUK1, TRIM23, CDC42EP2, ATOSB, PEA15, CEP63, SRSF7, ING1, SLC25A28, NAIF1, ABCB6, DNAJC27, MEPCE, PAPOLA, MBD4, PANO1, SPACA6, GORASP1, FMC1, NR1D1, HNRNPA2B1, HCFC1R1, STIP1, CIC, CCR10, GET3, PGD, NBEAL1, CARS2, H1-2, NAALADL2, NAP1L1, HYAL2, PPIL3, ADGRF3, GPD2, CRY2, TUBB3, JUND, NDUFS2, PCMTD1, COXFA4L2, DDX20, CNOT8, ZKSCAN5, CUTA, BRMS1L, WDR74, POLR3E, ANXA2R, TMEM9, ZDHHC5, MSL2, TPGS2, PTPN23, ABHD14B, IER2, SF3B2, MTHFD1L, MYC, B3GNT8, PFKFB1, ATP1B1, YWHAZ, CLDND2, VRK3, MMS19, PALS1, TPR, ACO2, PPM1B, HNRNPF, DGLUCY, PIK3R3, NCOA2, LOC131768270, BPGM, MEN1, ZNF497, H2AX, TUBB6, IRF3, INSIG1, ATF4, SRP54, USP36, HIGD2A, CLDND1, TOR1AIP1, HSPE1, LOC128125814, PHLDA1, SWSAP1, TPCN1, HMGXB3, CCNE2, FAM76B, TEX54, DAP3, UBP1, PNPLA6, CEP126, PLEKHB2, ACIN1, CERT1, LNPK, ARPC4, PSMD11, ZNF460, HNRNPLL, LANCL2, UBXN4, SLC25A45, ADRM1, NFIL3, THAP8, FIG4, GYPC, SYNCRIP, ZFP36, COMMD5, PEX16, MNT, RPAIN, COPS4, TUBA1C, CPEB3, EIF5B, SLFN5, BOLA2-SMG1P6, TMEM238, TCP11L2, COX18, EPS8L2, MARCHF5, MXD3, ACTN1, DAG1, PRRT2, TMEM43, H3-3A, CDC26, PRKRA, LYRM1, SERTAD1, PTRH2, RUVBL2, SPRTN, ELOC, ATP5MC2, MBNL2, HSPH1, MAN1B1, AHI1, CBLB, ZNF48, TPT1, KLC2, SLC25A46, RPL30, USP11, PRMT1, MGST3, NADK2, CAGE1, IL24, MPZL1, PSME2, FKBP2, THOC6, G3BP1, BORA, ZNF225, NRSN2, G3BP2, MAPK10, COL5A3, SYNC, PDK1, MYH10, SERPINE1, C9orf72, CACYBP, ELF2, YBX3, LRRC51, SOCS3, L3HYPDH, RPL41, NCAPD2, MSANTD4, ABI1, ODAD3, GABPA, SMPDL3A, UBN1, QRICH1, CCDC157, BACC1, RALBP1, ANAPC13, SLFN12, NFYC, LEKR1, C4orf46, ARNT, MINDY2, ELOVL5, DCLRE1B, PSME3IP1, SWT1, QPCTL, TSACC, HHIPL2, SAP30, CREB3L4, CYB561D2, CENPX, ZHX1, THAP6, SLC4A2, FAXDC2, FER, TM2D2, TMED1, AP4B1, KIAA1328, KIAA0319L, HDLBP, HEMK1, CHEK1, WDR6, LMNB1, MTR, PABPC1, IREB2, GDF9, NFATC4, WASF1, TMEM53, RAB1A, HNRNPK, MTFR1, CNGA4, RETREG2, AIMP1, ZFP36L1, CRTC2, VIM, BCLAF1, RHOA, DPP9, PDE8A, RBM15, ACTL6A, NT5E, ATOX1, SLC41A1, VIPAS39, RNASET2, SF3A1, RNF138, SNX14, GBE1, ZBTB2, PTMA, FADS1, HDAC6, RHBDD1, DDOST, CPS1, SYS1, CHRNA1, METTL8, NUDT21, KLHL21, PPAT, SERPINB8, GUCD1, AKT1S1, DYRK3, STT3A, FAM174B, PGRMC2, FAM161A, ZNF821, FOS, APBA3, IMP3, CREBRF, BTD, EARS2, PKN2, ETV5, SEMA3D, DNAAF2, LAYN, SCYL2, SAP130, TEDC1, TAGLN2, C12orf60, OSR2, PPP3CA, RPRD2, RUMY1, DAAM1, OGFOD2, DMAC2, RNF44, CNPPD1, ZSCAN22, WDR12, LDLR, HMGCR, HIPK3, ELP5, ACTMAP, OXR1, MTX1, SPATA7, ITGB6, SCAF11, ATP1B3, GPR137, EIF4G2, PSPH, RIOK1, USP1, AMOTL2, PPP4R3B, FAF2, APLP2, DDIT3, H2BC3, SPATA24, RPL10, NRL, OLFML3, PPP1R3E, GABARAPL1, DSTN, RTEL1, DNAAF8, ATP8B2, CCNG2, TAF11L5, UBN2, SPAG7, C1orf54, HSPA8, MIX23, ATG101, TMEM18, CD63, TMEM170A, PPOX, PICALM, U2AF2, ARHGEF40, EFCAB11, AP4M1, FGF5, ETFDH, ID1, UBAP2L, CAVIN3, TMEM8B, SSBP2, GPHN, NRBP1, C12orf57, PTPN14, CCDC18, DALRD3, WDR27, H3C13, CDC42EP4, LRTOMT, ABHD2, IL6, ECT2, INTS6, GTF2A1, TRIM41, CCT7, SPI1, JAK1, WIPI1, NABP2, CDNF, TMEM38A, RAB33B, ZNF24, ORC4, PIAS3, LOC128125822
Column: 12864_2025_11679_MOESM3_ESM.xlsx-Sheet1-Genes_associated_with_CAR-downTSS_in_HASMC2

Paper: PMC12090464 (part 1 of 2)
